Paper: PMC11143203 (part 3 of 3)
Source: Rummagene, which extracts columns of genes from supplementary tables. Genes are given as human symbols even where the study used another organism, and not in the table's order.

Column: 41422_2024_945_MOESM14_ESM.pdf-106-RBKS
Genes (38): SGK1 CCL4 SELL IL7R SMAD7 KLRG1 CCR7 EPM2AIP1 CD8B UBC KLF2 CDKN1A PMAIP1 LMNA NELL2 ID3 CD8A RPS12 CD83 ADRB2 ANKRD37 FBXO32 LEF1 CNBD2 MYC TNFSF9 IER3 FNIP1 AREG ANKRD28 THAP2 CCL4L2 TCF7 IFNG GZMK ARRDC3 BCL9L ZNF276

Column: 41422_2024_945_MOESM14_ESM.pdf-107-RPL13
Genes (39): RPS6 PABPC1 RPL10A RPL18 RIPOR2 RPL7A EEF1B2 CD55 RPL29 RPL35A RPS18 RPS5 RPS14 RPL12 RPL18A RPS25 RPL30 S1PR1 RPS27A RPL5 RPL3 RPL6 RPS13 RPS15A YBX3 RPL11 RPS3 RPL32 RPS4X RPL10 RPS3A RPL34 RPS28 RPL19 RPS8 IL7R RPS23 ARMH1 RPL14

Column: 41422_2024_945_MOESM14_ESM.pdf-108-NACA
Genes (39): KLF3 LDLRAP1 BEX2 RASGRP2 APBA2 NSG1 RPS27 RPL22 RPS7 RPS24 RPL37 ACTN1 FXYD2 TRABD2A CD248 CDC25B BEX3 C1orf162 RPSA RASA3 RACK1 PCSK1N PASK RPLP0 RPL23A IFITM1 AIF1 LSR RPS21 PRMT2 RPS9 RPL39 EEF1A1 RPL4 RPL9 RPL36 FLT3LG NOSIP LDHB

Column: 41422_2024_945_MOESM14_ESM.pdf-109-PDE3B
Genes (37): EIF3E JUNB RPS4Y1 LYAR NOP53 P2RY8 ATM GYPC EEF1G TLE5 EIF4B EEF2 PLAC8 FXYD7 TMEM123 ZFP36L2 TOB1 BACH2 ZNF683 CARS1 SORL1 RPS2 SATB1 LIMD2 TXK LITAF ABLIM1 LIME1 NME2 MCUB STK38 MYC NPM1 MT-ND4L NUCB2 LEPROTL1 SARAF

Column: 41422_2024_945_MOESM14_ESM.pdf-110-MAL
Genes (39): PRKCB SRSF7 HLA-DPB1 TPST2 YPEL5 SLC2A3 LITAF RPL17 PXN SRRT ITM2C GZMK CMC1 NKG7 CST7 NFATC2 SRRM1 PIK3R1 CD8A SAP18 SRSF5 NDFIP1 CLDND1 CCL5 GZMH DUSP2 GZMM SRSF2 CCL4 TUBA4A TUBB4B RPL41 TGFB1 DDX24 CSRNP1 RBM39 IMPDH2 RPS26 CD74

Column: 41422_2024_945_MOESM14_ESM.pdf-111-ENC1
Genes (38): PPP2R5C IDI1 AKNA IDS HLA-F DNAJB6 CD8B IER2 ITGB2 CEMIP2 SERTAD1 ADGRE5 ARPC5L CXCR4 LYAR AP3S1 TSPYL2 SRRM2 EZR ZEB2 HSPA5 SH2D1A PYHIN1 HERPUD1 APMAP HERPUD2 BTN3A1 HLA-DPA1 RNF125 JMJD6 LDHA FYN CD44 CMC2 EOMES SBDS DKK3 RUNX3

Column: 41422_2024_945_MOESM14_ESM.pdf-112-EIF1
Genes (38): PLP2 CCL4L2 ARAP2 CD81 BCL9L SLC7A5 CRTAM RPL27A H3-3B CLEC2B HAUS3 PLEK RPL23A KLRG1 CXCR3 UBC MARCKSL1 MATK HLA-DRB1 ARID5A ZDHHC7 SYNE1 DUSP4 PLAAT3 H2AX HLA-C TBCD PPP1R14B IFRD1 LYST RPL41 VAMP2 GGA2 APOBEC3G B3GNT2 HLA-B NCBP2AS2 SAMD3

Column: 41422_2024_945_MOESM14_ESM.pdf-113-SLAMF7
Genes (34): IFNG HLA-DQB1 CTSW EIF4EBP1 AOAH PECAM1 PILRB NKG7 SLC1A5 F2R DTHD1 HEXIM1 RPL13A FABP5 YBX3 HLA-DQA1 RPS27 MIDN C1orf21 HLA-DRB5 PTGDR RGCC GZMK LMNA OASL TNFSF9 HLA-DRA SERTAD3 P2RY8 HLA-DMA TUBB2A CCL3L1 DDX3Y MT-ND2

Column: 41422_2024_945_MOESM14_ESM.pdf-114-HLA-DRB1
Genes (39): PLEK HLA-DRB5 CCL5 APOBEC3G FABP5 HLA-DPB1 CD74 HLA-DPA1 CCL3 LITAF GZMB HLA-DRA DUSP2 CMC1 LAG3 CD8B CCL4 GZMA COTL1 EOMES HLA-A HLA-DQA1 HLA-DQB1 HLA-B GZMM GZMH CTSW PRF1 SAMD3 CD8A OASL HLA-DMA CST7 CCL4L2 IFNG SH2D1A HLA-C ITGB2 HCST

Column: 41422_2024_945_MOESM14_ESM.pdf-115-FCRL6
Genes (37): CLEC2B ITM2C CD27 PLAAT3 GIMAP4 SRRT LYST HMGB1 CRTAM PSME1 SUB1 PLAAT4 F2R CD99 LIME1 ARPC5L DUSP4 TUBA4A AOAH PTMS APMAP IDH2 SLAMF7 PFN1 KLRG1 DTHD1 PSMB9 ENC1 CTSC CCL3L1 C12orf75 STK17A CLIC1 CXCR3 CD38 PECAM1 LYAR

Column: 41422_2024_945_MOESM14_ESM.pdf-116-HLA-DQA2
Genes (38): CHST12 ZEB2 APOBEC3C CASP4 PDCD1 LY6E PYCARD RAB5IF UBE2L6 AP3S1 GGA2 MT2A CAP1 JAKMIP1 CFL1 PDLIM1 EIF4EBP1 CCR5 ARPC2 RBCK1 GYG1 CNN2 VCAM1 PSMA7 GBP5 TNFSF9 PSME2 HLA-DMB TPST2 MATK GLIPR2 LCP1 UBC GUK1 CYBA PTPRCAP ITM2A YARS1

Column: 41422_2024_945_MOESM14_ESM.pdf-117-SLC9A3R1
Genes (38): APOBEC3H WIPF1 RAB27A XCL2 CHI3L2 TAP1 TERF2IP LIMD2 MSC FYN MT1F CORO1A PSMB10 SRSF2 DBI B3GNT2 SLA2 HERPUD1 ABI3 ARAP2 NFATC2 MT1E ISG20 PPP1CA RUNX3 PSMB8 CALR FASLG POMP ADGRE5 JMJD6 SYNE1 DRAP1 CMC2 ANXA5 CLIC3 ZYX HERPUD2

Column: 41422_2024_945_MOESM14_ESM.pdf-118-GSTP1
Genes (39): LMNB1 MCOLN2 SEPTIN7 KPNA2 SIRT2 HAVCR2 NELFCD SLC7A5 PIK3R1 ZBP1 GNG2 STX11 LSP1 THEMIS IKZF3 TBCD TNIP3 DNAJB6 ALOX5AP MRPL10 LDHA TOX SERTAD1 LGALS1 HSPA5 RNF213 KLRD1 UBB PRKCH CXCR6 BTN3A2 PSTPIP1 GBP1 PPP1R18 PPP2R2B ANXA6 PYHIN1 CEMIP2 IFI27L2

Column: 41422_2024_945_MOESM14_ESM.pdf-119-SLF1
Genes (37): CTSW ARPC2 TMSB4X CD8B CLIC1 ALOX5AP HAVCR2 IFNG CD7 KLRD1 ACTB CCL5 CLIC3 LSP1 SH3BGRL3 GZMB CFL1 ZNF683 GAPDH CD52 HOPX CCL4 HLA-DRB1 CD63 HCST NKG7 PRF1 ITGAE LAG3 CD3D GZMA GZMH CD8A CXCR6 ITGA1 FKBP1A COTL1

Column: 41422_2024_945_MOESM14_ESM.pdf-120-FASLG
Genes (38): RHOA PTPN22 GPR34 CD2 RAC2 CD160 C12orf75 PECAM1 PFN1 PGK1 CHST12 XCL1 CORO1A HLA-DPB1 ACTG1 ABI3 TPI1 PLAAT4 ID2 IDH2 SPRY1 THEMIS APOBEC3G SIT1 GNLY PTMS ITM2C PSMB9 JAML HLA-DPA1 HLA-DRA CKLF ZYX LGALS1 MYL6 CCL3 CD248 XCL2

Column: 41422_2024_945_MOESM14_ESM.pdf-121-CD244
Genes (38): GSTP1 CD74 DRAP1 CXCL13 CAP1 AOAH CTSD ARPC5 PPP1CA CST7 ENTPD1 CD9 GZMM ZEB2 RABAC1 CARS1 TAP1 BCAS4 APOBEC3C GALNT2 BST2 DAPK2 CLEC2B WDR1 SLA2 IFI27L2 EVL CD38 CAPZB MSN GRAP2 CD96 CD3G PARK7 TESC LY6E BIN1 TWF2

Column: 41422_2024_945_MOESM14_ESM.pdf-122-RAB27A
Genes (37): ARRB2 ITGB7 RNF167 CTSC ASB2 ARPC3 LSM2 DUSP4 ACP5 MATK PTTG1 HLA-DRB5 LCK PYCARD CDK2AP2 TIGIT RGS1 ANXA5 PAG1 PLAAT3 SLC27A2 PGAM1 CCL4L2 CBLB FABP5 RUNX3 FKBP11 HLA-DMA ENO1 TSEN54 KLRC1 LCP1 PSME2 GYG1 TBC1D10C PSMB8 COX5A

Column: 41422_2024_945_MOESM14_ESM.pdf-123-ISG15
Genes (37): HLA-DQA1 OASL NDUFB3 BLOC1S1 SASH3 ATP5MC3 PRDX5 ACTN4 PSMB3 PRELID1 NCOR2 CRTAM FIBP PKM ACTR3 SYTL3 LASP1 OSTF1 RGL4 DYNLL1 PLEKHF1 BUB3 DBI FAM3C CAPG ENSA NDFIP2 TNIP3 POMP HMGA1 SIRPG ARPC1B CALCOCO2 MYL12A RGS10 RBX1 NHERF1

Column: 41422_2024_945_MOESM14_ESM.pdf-124-MT1F
Genes (38): SRI RGS2 APOBEC3H CLEC2D TPM4 VASP PRDX6 TYMP CD2BP2 PDIA6 SH2D2A PSMA4 TRAPPC1 SLC25A5 TMIGD2 MT1E RAB1B SH3BP1 SEPTIN1 PPP1R18 SRGAP3 GPI ARHGAP9 BRK1 PSMB10 CYBA RBPJ PTPN6 TLN1 ANKRD28 POLR2G KLRC2 NOP10 AKAP5 SEPTIN7 UBE2L6 PTPN7 ADA

Column: 41422_2024_945_MOESM14_ESM.pdf-125-PSME1
Genes (35): LYST KLRC4 LAT PDCD1 GZMH GNLY GZMB CTSW BCL2L11 CD8A PRKAR1B NKG7 TNFRSF9 LITAF CALR PLSCR1 PTPRCAP IFI6 TNFSF9 COX8A CCL5 FYB1 KLRD1 CST7 GNG5 HMGB1 LPXN LAYN CNN2 LCP2 PHLDA1 FGFBP2 MT2A SP140 CD8B

Column: 41422_2024_945_MOESM14_ESM.pdf-126-CCL4
Genes (38): CD52 SPON2 CDC25B HLA-C CLIC3 HLA-DPB1 SAMD3 FLNA S1PR5 KLF2 FCGR3A KLF3 BIN2 TLE5 MATK GZMM ITGB2 SH3BP5 TMSB10 PLEK MYO1F FCRL6 ZNF683 PXN HLA-DPA1 EMP3 C1orf21 HLA-DRA CD74 SH3BGRL3 CNN2 LYAR GZMK C12orf75 PRF1 S100A6 HLA-DRB1 LGALS1

Column: 41422_2024_945_MOESM14_ESM.pdf-127-MYO1G
Genes (38): P2RY8 EFHD2 RPL13A CCND3 ITGB1 CMC1 EOMES S100A4 CD99 HCST CYBA HLA-DRB5 GLUL HOPX S1PR4 FGR YBX3 RASA3 RASGRP2 TGFBR3 ZEB2 HLA-DQA1 PRKCB APOBEC3G MT1E ADGRG1 HLA-DQB1 PPP2R5C YWHAQ LIMD2 KLRG1 TPST2 RAB29 LIME1 S1PR1 BIN1 RIPOR2 S100A10

Column: 41422_2024_945_MOESM14_ESM.pdf-128-DSTN
Genes (37): SYNE1 PLAC8 ATP5MC2 ARRB2 TSPAN2 PATL2 BHLHE40 DOK2 CEP78 RPL27A APMAP CDC42SE1 NOSIP CD55 MED15 GSTP1 STK38 KLF13 RNF166 CDKN2D PYHIN1 CD47 CD300A RACK1 ISG20 CAPN2 UCP2 SELPLG TTC38 CHST12 MT-ND4 TBX21 CEBPD PRMT2 ANXA5 TSPAN32 ADRB2

Column: 41422_2024_945_MOESM14_ESM.pdf-129-GLIPR2
Genes (37): FOS ZFP36 NOP53 VIM SUPT4H1 XCL2 NR4A2 CD8A SPRY1 TGFB1 TXNIP AHNAK CCL5 CCL4 CTSW TRIR VAMP2 SCML4 PTGER2 ZFP36L2 FOSB NR4A1 ANXA1 ZNF683 RPS17 NT5E XCL1 PARP8 KLRD1 CD69 CD8B CD55 FXYD2 PIP4K2A IL7R ITM2C HOPX

Column: 41422_2024_945_MOESM14_ESM.pdf-130-KLF6
Genes (37): JUN MYADM PTGER4 LYAR NR4A3 CAPG RGCC ITGA1 GLUL PERP CD63 S100A10 MT-ND4 CD9 CD248 KLRC1 GPR15 GADD45B ANKRD28 TOB1 PTPN22 MYBL1 JAML TNFAIP3 S100A6 PPP1R15A DUSP1 RASGEF1B TUBA1A BTG2 TSC22D3 EGR1 SPINK2 SMIM3 MT-ND4L YBX3 KLRK1

Column: 41422_2024_945_MOESM14_ESM.pdf-131-CXCR4
Genes (38): JUND MT2A IFI16 CITED2 LY6E H4C3 IFIT1 ISG15 TNFSF9 IFI44L AREG IFI6 OASL MYC CSRNP1 ITGAE GZMB RGS2 IFIT3 ISG20 ATF3 LMNA PLSCR1 STOM EPSTI1 UBE2L6 LAG3 RUNX3 BST2 RSAD2 PLP2 CCL4L2 PSMB9 IFITM1 HERC5 OAS1 MX1 ID2

Column: 41422_2024_945_MOESM14_ESM.pdf-132-HLA-A
Genes (39): PSMB8 STAT1 IRF7 NKG7 MX2 CCL5 PLAAT4 TNFSF10 IFI35 B2M TMSB10 PRF1 CD38 NT5C3A DRAP1 GBP1 EIF2AK2 CMPK2 IFI44 CXCL13 IFITM2 SAMD9 LGALS9 TAP1 TYMP HAVCR2 SAMD9L HLA-C PSME2 RNF213 GZMH GZMA SP100 XAF1 CD74 IFIT2 OAS3 PSME1 GNLY

Column: 41422_2024_945_MOESM14_ESM.pdf-133-USP18
Genes (38): IFITM3 NMI HELZ2 HLA-DRA GBP2 TRIM22 GBP5 CCL4 HLA-B CHST12 COX5A PHF11 CD3D TMSB4X OAS2 LAP3 CLEC2B MYL12A DDX60 ZBP1 GZMK HLA-E ALOX5AP SP110 CD2 APOBEC3G PARP9 CCL3 LIMD2 ADAR GBP4 PPM1K PARP14 LSP1 HLA-DRB1 NCOR2 GAPDH IFI27

Column: 41422_2024_945_MOESM14_ESM.pdf-134-IDH2
Genes (38): CD27 RBPJ GIMAP7 SPATS2L MYL12B MYL6 HLA-DPA1 CCR1 PSMA4 TPI1 RBCK1 SAT1 SHFL LYST POMP ARPC2 STAT2 IFNG CLIC1 DDX60L CFL1 IRF1 HLA-DPB1 APOL6 CYBA IFIH1 GNG5 ARLN CLEC2D HSH2D ATP5F1E SUB1 HSPB1 CD164 FYB1 HSP90AA1 CHMP5 RACK1

Column: 41422_2024_945_MOESM14_ESM.pdf-135-DDX58
Genes (36): ATP5MF PARP10 PNPT1 ELF1 SMCHD1 KLRD1 SP140 S100A11 DYNLT1 MT1E HSPA1A XRN1 ATP5MG CST7 CD2BP2 GIMAP4 LPIN2 DTX3L COX7A2 SHISA5 VAMP5 HM13 CARD16 RTP4 EVL ATP5MC3 ZNFX1 TAPBP ARPC3 CD8A SLFN5 SEPTIN7 RBX1 TRIM25 APOBEC3C PSMA5

Column: 41422_2024_945_MOESM14_ESM.pdf-136-TRAFD1
Genes (36): CTSW ATP5MC2 HAPLN3 WIPF1 RAB27A UBB ETV7 PSMB10 GALM RGS1 ENO1 CD8B PKM PML ANXA5 CAPZB PAXX TIGIT SOX4 IRF9 NUB1 LGALS1 ARPC5 HCST GPBP1 ACP5 ATP5PF CNP CASP4 IFIT5 EOMES REEP5 LDHA PSMA7 PSMB3 PGK1

Column: 41422_2024_945_MOESM14_ESM.pdf-137-LRBA
Genes (38): POLR2K HMGB2 RABAC1 HSPE1 CCDC85B CXCR6 WARS1 ID2 TAP2 ARF6 ATP5MJ TRIM38 PDCD1 CFLAR TIMD4 GALNT2 PSMB1 PMF1 COPE TANK CTSS PARP12 CD53 N4BP2L2 APOBEC3H IRF2 RGS2 RNF181 CTSD ATP5F1C CALCOCO2 ATP5IF1 BTN3A2 CASP1 TMX1 MT1F CHMP4A VAMP8

Column: 41422_2024_945_MOESM14_ESM.pdf-138-PNISR
Genes (36): PPP1CC CLIC3 SLA PTMS NOP10 ELOB NEDD8 PYHIN1 FKBP5 TRIM56 PRDX5 DHX58 SCAMP2 ARPC4 CTSC SELENOW DBI NDUFB8 JPT1 VCAM1 ATP5F1B HLA-F NSD3 CPNE7 TSPO CD48 KPNB1 GSDMD HERC6 TMEM140 HELB OAZ1 ACAP1 ATP5MK FBXO6 BLOC1S1

Column: 41422_2024_945_MOESM14_ESM.pdf-139-NAPA
Genes (38): OGFR ATP6V1E1 CCR5 TRIR MYD88 THRAP3 GPR171 ATP5PO GBP3 MSN AZI2 CD63 IL2RG TRIM21 SELENOK SERPINB1 ENTPD1 PSMA3 IFT25 TRANK1 RTF1 LUC7L3 CNDP2 ODF2L MVP STK4 SRI ARAP2 OPTN DNAJA1 MKRN1 RPL27A SNAP47 HERPUD1 RTRAF GSTO1 USP15 ATP5F1A

Column: 41422_2024_945_MOESM14_ESM.pdf-140-TBC1D1
Genes (37): SLA2 ARRDC3 SETX HNRNPD TRAT1 PTPN7 SLFN12L ATP5F1D N4BP1 GTF2H5 STOM CAPZA1 SELENOT TNIP3 PLAAT3 ITM2C HSPH1 PTTG1 CAPN2 CEBPD SH2D1A FIBP GIMAP2 CIMAP1B CD47 ARHGEF3 CCL4L2 DYNLL1 NOP53 ATP6V0E1 ANKRD28 PATL2 NDUFS6 PSMA2 PI4K2B SCAF11 CCND2

Column: 41422_2024_945_MOESM14_ESM.pdf-141-LGALS3BP
Genes (39): ARGLU1 PPP2R5C PYCARD PPP2R2A FUT8 CMTR1 CKLF TBX21 BAG1 VAMP2 CD84 SLC38A5 RSRC2 HIF1A SMC4 SIT1 NAP1L4 PSMB2 ENY2 SUPT3H CASP3 NDUFS4 PAG1 IFI27L2 SAMSN1 LAMTOR5 LAMTOR2 SAMD3 RICTOR COMMD3 RSBN1L ATP5PD EED TMEM165 SYTL3 UBE2F MTHFD2 DHX36 APOL3

Column: 41422_2024_945_MOESM14_ESM.pdf-142-PRKD2
Genes (38): SUSD3 CBLB COPZ1 SH3GLB1 MIS18BP1 TOX TRAF5 C1GALT1 CD82 KRAS PSMB7 PSMD4 IKZF3 JOSD2 PSMA1 PMAIP1 TTC14 PHPT1 PTPN22 MYO1F YARS1 PRDM1 TMEM109 DNAJC7 BIN1 FNIP1 KIF20B CASP7 FKBP1A ZC3HAV1 APOL2 ORMDL3 STMN1 HSPA1B C12orf75 TRIM69 FASLG PCGF5

Column: 41422_2024_945_MOESM14_ESM.pdf-143-TRBC2
Genes (37): HSD17B10 ATP8B4 NKG7 AOAH BCL2L11 TRIM14 ARPC5L CCL5 FCER1G KLRD1 TMIGD2 PPP1R12A LAT2 EHD4 BTG3 CD7 KLRC3 TBCD VMP1 CD160 CD63 GPR155 CARS1 KIR2DL4 HOPX TYROBP GCH1 IL2RB MCOLN2 DUSP4 SLF1 ID3 EIF4EBP1 CD70 LMO4 GNLY KLRC2

Column: 41422_2024_945_MOESM14_ESM.pdf-144-ITGA1
Genes (36): ABI3 FES XCL1 MT-CO2 RIN3 MT-ND4 CD96 IKZF2 CD244 DBN1 GSTP1 TXK MT-CO1 KLRC1 ADGRG1 XCL2 ITGAE CTSW LYN NCR1 SPRY1 NMUR1 GZMA PRF1 SH2D1B BCAS4 CXXC5 FASLG RHOC GZMB MT-ND5 GNPTAB ADAM28 MAP3K8 MATK PTPN22

Column: 41422_2024_945_MOESM14_ESM.pdf-145-MYO1E
Genes (37): PTPN6 HCST ABCB1 ID3 FAM3C ACP5 SPRY2 B3GNT7 GPR15 GPR65 PLPP1 GEM UBASH3B CAPG LDLRAD4 PLCG2 SLA2 CKLF TIGIT CAPN12 MT-CYB KIR3DL2 MT-ATP6 KIFC3 MT-ND4L NR4A2 AREG SSBP4 KRT86 CCRL2 MT-ND3 ENTPD1 SLAMF7 RBKS SLC16A3 TNFRSF18 CLIC3

Column: 41422_2024_945_MOESM14_ESM.pdf-146-LAYN
Genes (35): APOBR P2RY11 PITPNC1 CCDC69 CDIP1 FCRL6 LSP1 PTGER2 FTL ASB2 NR4A1 MT-ND2 CD9 PLAAT3 GFOD1 SERPINB6 HIC1 MT-CO3 MT-ATP8 HES4 CHN2 ANTKMT TMSB4X ITGB7 CST7 MPST ISYNA1 CD8A KIR2DL3 PRDX5 CCL4 ARHGAP9 ADRB1 KLRK1 CRACR2B

Column: 41422_2024_945_MOESM14_ESM.pdf-147-RASSF1
Genes (37): NEDD9 IRF8 SYTL3 ABHD15 TTC38 SCML4 FOSL2 OSTF1 DENND1B ID2 RAB3GAP1 SEPTIN7 EVL TOX HMGN3 SIRPG HAGHL FYN CD247 CCDC50 DHRS7 PRKACB CLDND1 CCL4L2 CCND2 CBLB AKAP5 TPI1 SRGAP3 PDE4A CD151 PIK3AP1 CHCHD10 CA10 PTGDR MT-ND1 PABPC1

Column: 41422_2024_945_MOESM14_ESM.pdf-148-ADD1
Genes (37): GPR18 CD101 MCTP2 HAVCR2 STIP1 RNF130 FUCA1 PRMT9 SYTL2 DCXR LSM2 GPR68 ITPK1 DZIP3 SLC12A6 NBL1 SKAP2 ALOX5AP EPS8L2 ZFP36 CDK2AP2 PTPN4 SYNGR1 UBAC2 ADAM8 USP11 PAXX MAFF TNFSF14 YES1 NR4A3 AUTS2 DAPK2 ECH1 RUNX3 MAPK1 BUB3

Column: 41422_2024_945_MOESM14_ESM.pdf-149-LIMK1
Genes (36): MT-ND6 PSD4 NSMCE1 PTK2B NUDT14 CHPT1 STARD3NL RGS1 PDLIM7 MSH3 GLIPR1 CEBPD CCL3 RHOB VASP NHERF1 RASGEF1B PIK3R1 TSEN54 TCIRG1 SSH1 CLEC2B ECI2 PHYKPL TLN1 MBP IL12RB2 STOM ZNF331 DGKD AP2A1 ACTR3 NCR3 ZFP36L1 ABHD17A NCALD

Column: 41422_2024_945_MOESM14_ESM.pdf-150-SLC25A39
Genes (39): HSH2D SH3BP1 SURF4 HNRNPAB HENMT1 LNPEP ARF6 ATP8A1 TNIP3 SELENOH RAB24 TTC1 TMEM14C P2RX4 ST3GAL1 ZBTB7A IL18RAP CHST12 NDFIP2 LITAF PPDPF RNF187 PDCD4 ILK MAD2L2 HSPA1A PRKAR1A SET PLAAT4 JAK1 ZEB2 SAMSN1 H4C3 GFI1 GPR174 STK17A REL SOCS1 PRKCH

Column: 41422_2024_945_MOESM14_ESM.pdf-151-FLOT1
Genes (16): RANBP2 LPXN NAP1L4 CYTIP PTP4A1 CREM HSPE1 POLR2L IVNS1ABP CSF1 NARF ATP6V0A2 CMC1 IFITM3 CTSD ATF3

Column: 41422_2024_945_MOESM16_ESM.pdf-1-P11-138A9
Genes (37): S100A10 PTMA CITED2 BTG2 PTGER4 MCL1 GPR171 ODF2L NACA SPOCK2 DDIT4 LGALS3 NAP1L1 NPM1 NHSL2 LMNA CORO1B S100A6 PIM1 UBA52 RHOH RNASET2 EIF3E VSIR PPP1CB FOSB FKBP11 GTF3A NOSIP RBPJ TOB1 CREM RACK1 GPR183 EEF2 RORA NBEAL1

Column: 41422_2024_945_MOESM16_ESM.pdf-2-CRIP1
Genes (38): NOP53 ATP5MG STK17B IFITM2 OCIAD2 RGCC APRT SARAF SLC25A6 NDUFS5 CD44 MIF PLP2 SERP1 HNRNPA1 DNAJB1 TOMM7 YBX1 GAPDH YWHAQ LDHA CKLF HSP90AB1 IER2 GSTK1 PFDN5 HSPA8 EIF1 TMSB10 DNAJA1 COMMD6 EEF1D ZFP36L1 HINT1 ABRACL TAGLN2 CCNI FAU

Column: 41422_2024_945_MOESM16_ESM.pdf-3-HSPA1B
Genes (38): HLA-C CD8A BTG1 GZMA ITM2C LGALS1 CXCR6 HLA-DPA1 ENO1 CD74 PNRC1 FTL HLA-DRB1 APOBEC3G LAPTM5 CCL5 CST7 TMSB4X CD8B OST4 COX6C NKG7 TXNIP GZMK HCST HLA-B HLA-A LYAR CMC1 HLA-E CCL4 COX7C BTF3 ITM2B B2M GZMH MYL6 HLA-DPB1

Column: 41422_2024_945_MOESM16_ESM.pdf-4-MYO1F
Genes (36): CYBA CD2 TXNIP NCOR2 HLA-F CD3D PYHIN1 GIMAP4 PTPRC PNISR ATP5F1E GIMAP7 CLEC2B ACAP1 HMGB1 CXCR3 PSMB9 CD3E GIMAP1 HLA-DRA KLRG1 IL32 FYN CHST12 EVL CD27 ARHGDIB GZMM PLAAT4 ITM2A STK17A OAZ1 CD99 HLA-DRB5 CORO1A N4BP2L2

Column: 41422_2024_945_MOESM16_ESM.pdf-5-NKTR
Genes (38): CD69 NR4A2 DUSP2 RGS1 DNAJB1 CCL4L2 DUSP4 CRTAM TRAF3IP3 HSP90AA1 DUSP1 EIF1 ZFP36 HERPUD1 RESF1 UBB MYADM CCL5 LIMD2 DNAJA1 SRGN CCL4 RGCC DDX17 GZMH IFNG FOS TSC22D3 JUNB NKG7 CCL3L3 UBC GZMK H3-3B CXCR4 GZMA JUN CST7

Column: 41422_2024_945_MOESM16_ESM.pdf-6-SRSF7
Genes (38): CEMIP2 BTG1 CLK1 B2M HSPA1B HLA-DPB1 DYNLL1 HLA-B METTL15 NFKBIA CREM ZFP36L2 CITED2 ZEB2 CD8A CALM2 TUBA1A INTS6 ID2 DDX5 TNFAIP3 PNRC1 ZNF331 NFKBID ITM2C SLC38A2 PPP1R15A TMSB4X BRD2 IER2 GADD45B XCL2 FABP5 FOSB REL YPEL5 SERTAD1 CCL3

Column: 41422_2024_945_MOESM16_ESM.pdf-7-MT1E
Genes (39): HLA-DRB1 CD74 TSPYL2 LMNA HLA-DPA1 FTH1 SAMSN1 MT1X HSPA8 HSP90AB1 IFRD1 EIF4A3 HLA-DQB1 ACTB TENT5C TUBB4B TNF GPR183 AKIRIN2 ELF1 MT2A HSPA1A BTG2 ITM2A DDIT4 SRSF3 RGS2 ANXA1 SH2D1A RBM39 SRSF2 RUNX3 HLA-A CD8B KLF6 APOBEC3G MCL1 TAGAP JUND

Column: 41422_2024_945_MOESM16_ESM.pdf-8-CLEC2B
Genes (36): FGFBP2 CCL4 RNF19A NKG7 TGIF1 PRF1 RSRP1 FCER1G CMC1 TERF2IP PRSS23 HNRNPDL CCNH GNLY SPON2 TYROBP KLRD1 HCST C1orf21 CST7 CTSW FGR FCGR3A ADGRG1 CCL5 CYTIP CD44 GZMH ZEB2 EIF5 KLRF1 EFHD2 HOPX S1PR5 GZMB PIP4K2A

Column: 41422_2024_945_MOESM16_ESM.pdf-9-MATK
Genes (38): CLIC3 AOAH CD7 CYBA ITGB2 MAPK1 CHST12 C12orf75 GSTP1 FCRL6 TPST2 GZMA PLEKHF1 HLA-C CMC1 AKNA PLEK IFITM2 PYHIN1 APOBEC3G CCL4L2 LYAR PLAC8 BIN2 HCST CLIC1 CD63 CD247 TBX21 CCL3 EOMES SUN2 XCL1 ID2 KLRG1 KLRC1 FLNA GZMM

Column: 41422_2024_945_MOESM16_ESM.pdf-10-XCL2
Genes (39): HLA-F HLA-E ARPC2 NACA MYL6 LITAF SEPTIN7 CD99 SELL SAMD3 EEF1B2 LCP1 S100A4 SERF2 PAXX CCR7 LGALS1 CTSC UCP2 ARPC3 CFL1 TRIR CCND3 ITGB1 PLAAT4 EMP3 PFN1 LSP1 TBC1D10C MSN PSMB9 SYTL3 LY6E BTN3A2 VAMP8 CALM1 HLA-DPB1 TSHZ2 MYO1F

Column: 41422_2024_945_MOESM16_ESM.pdf-11-LDHB
Genes (36): MYC EEF1D EEF2 EEF1A1 RIC3 IL6ST PRKCA PIK3IP1 NBEAL1 BTF3 PFDN5 EIF3E NPM1 SARAF NOP53 MAL NOSIP C1orf162 SERINC5 LPAR6 RACK1 FAU PASK LEF1 TCF7 CMTM8 PABPC1 COX4I1 TPT1 LTB TMEM123 SATB1 UBA52 TXK SOCS3 PLAC8

Column: 41422_2024_945_MOESM16_ESM.pdf-12-RSL1D1
Genes (36): KLF2 SLC25A6 TIPIN NACA2 FOXP1 ITK FBXO32 LDLRAP1 FYB1 FBL NDFIP1 BIRC3 COMMD6 FTL EIF2S3 TOMM7 VSIR CD55 PPA1 IL7R NAP1L1 EIF3H AP3M2 DGKA UQCRB ZNF90 SH3YL1 HINT1 COX7C EIF3L SRSF5 EIF4B RNASET2 SMDT1 AIF1 RIPOR2

Column: 41422_2024_945_MOESM16_ESM.pdf-13-HNRNPA1
Genes (37): CAMK4 GIMAP4 COX6C EIF3K BCL11B TMEM243 ANP32B PRMT2 EIF2A SFXN1 ST13 PTMA APEX1 TUT4 UXT PNISR TLE5 CD7 SERP1 NAP1L4 DDT SLC25A45 CD48 SOD1 LSM5 CLEC2D ADD3 TOMM20 FXYD5 CCNI GIMAP7 TXNIP C1QBP MCUB ARID5B NHSL2 UGP2

Column: 41422_2024_945_MOESM16_ESM.pdf-14-EIF3F
Genes (38): SNRPF CD27 PEBP1 HSPE1 NDUFB9 C12orf57 COX7A2L RASGRP2 TPR C19orf53 STAT3 ERP29 FCMR SERPINB1 H4C3 SNRPD2 MPHOSPH8 NDUFS5 PRDX2 EIF4A2 EDF1 NSA2 HSPD1 DDX21 TRAF3IP3 CNBP TMEM256 EIF3M ALKBH7 PPP1R2 WASF2 NDUFB1 SF1 PIM1 HSP90AB1 APRT YBX1 EIF3D

Column: 41422_2024_945_MOESM16_ESM.pdf-15-TBCA
Genes (39): GSTK1 MIF ATP6V1G1 NDUFB11 CD37 STK4 ATP5MC2 RSL24D1 RAN HMGN1 TOB1 SKP1 ITM2B SRRM1 LEPROTL1 IL2RA USP15 ARLN SELENOH GTF3A RTRAF ARL6IP4 EIF3G ICA1 TNFRSF4 TIGIT TRADD IFITM1 CTLA4 TNFRSF18 ATP5MG BTG1 LIMD2 UQCRH GYPC RTKN2 CUTA ATP5PO SLC25A3

Column: 41422_2024_945_MOESM16_ESM.pdf-16-ZC2HC1A
Genes (34): BATF RGS1 LTB SLAMF1 TYMP IL32 RHOH CREM ENTPD1 BIRC3 ARID5B UGP2 ICOS TBC1D4 DUSP4 PIM2 GBP2 GATA3 HPGD SIRPG CARD16 CORO1B NAMPT PHLDA1 LAIR2 USP15 CCNG2 DNPH1 TNFRSF1B PMAIP1 PHLDA2 GADD45A GLRX GPX1

Column: 41422_2024_945_MOESM16_ESM.pdf-17-UCP2
Genes (38): LAPTM4A CD4 RHBDD2 NCOR2 MTHFD2 CD27 MAGEH1 SRGN BTG3 ATP5MF SMS SAT1 CD58 PELI1 SNU13 SOCS3 STAT3 TPI1 NR3C1 PFKL LIMS1 RHOG HLA-DQB1 FKBP1A PIM3 CTSC FAS SQSTM1 CD79B HLA-DRB1 ANXA7 PKM DUSP10 HLA-DRB5 DYNLL1 HLA-DQA1 PTP4A3 NICOL1

Column: 41422_2024_945_MOESM16_ESM.pdf-18-COX5A
Genes (37): JPT1 PRDX1 CNIH1 FCMR EIF3D SH3KBP1 HSPB1 PPM1K TSPO TENT5C ITM2A OAZ1 GAPDH PSMB3 CSRNP1 RSL1D1 VMP1 ARPC1B SLA SLC25A3 COX5B JUNB YWHAB RAP1A ENO1 HLA-DPA1 UQCRH COX8A IL10RA COX17 HLA-DMA TNFAIP3 CMTM3 EEF2 FNBP1 PBXIP1 ATP6V1F

Column: 41422_2024_945_MOESM16_ESM.pdf-19-SRSF9
Genes (39): ZNF331 PSMB8 ATP5PO MACROH2A1 ARPC2 PFDN2 NIBAN1 NPM1 GNG5 MTDH SUMO2 MRFAP1 DUSP1 RHOC CCNI CALM3 HSPA8 RAN STK17B ELF1 PGAM1 HLA-DRA SPOCK2 ANAPC16 ATP5MC2 CD74 TAX1BP1 NSD3 ARL6IP4 PPA1 PRDX5 DDX5 GPR183 PGM2L1 SOD1 CACYBP UBC PPP1R15A SELENOK

Column: 41422_2024_945_MOESM16_ESM.pdf-20-SOCS1
Genes (37): UQCR10 STK4 EIF4G2 LMNA UBE2B HERPUD1 NDUFB1 ALDOA COX7C CCND2 BAX UBE2D2 DOK2 NDUFB5 CYCS UBXN1 YBX1 IL2RG ARPC3 HNRNPDL CD247 SIT1 ANXA2 BBLN EIF3H TRAPPC1 PRDM1 REL HNRNPM ARPC4 HNRNPA2B1 CLEC2D S100A4 EIF3E LDHB NAP1L1 PGK1

Column: 41422_2024_945_MOESM16_ESM.pdf-21-CKLF
Genes (39): PTTG1 EIF3L SMC2 TUBA1B FTH1 KLF6 TUBB PHF19 TROAP BIRC5 HMGB2 RANBP1 NUSAP1 CDKN3 DTYMK MYL6 CKS2 STMN1 LMNB1 CKS1B CLSPN CENPU RACGAP1 H2AZ1 TUBB4B SARAF PCLAF SMC4 CENPF UBE2C H3-3A CENPM CENPK HMGB3 MKI67 UBE2T MAD2L1 TYMS PCNA

Column: 41422_2024_945_MOESM16_ESM.pdf-22-DEK
Genes (38): MACROH2A1 SKA2 NUDT1 HELLS COX8A SAE1 SNRNP25 AP2S1 YWHAH KPNA2 PSMB2 DDX39A HMGN2 SGO2 EZH2 EBP ATAD2 CARHSP1 H2AZ2 LSM4 TUBA1C TFDP1 ATP5MC3 KIF22 RALY MCM7 USP1 MCM3 GMNN NDC80 DHFR TUBA1A TMEM106C ACOT7 UBE2S NUCB2 MZT1 H2AX

Column: 41422_2024_945_MOESM16_ESM.pdf-23-HPRT1
Genes (38): EZR CBX5 DUT ANP32B RPA3 ANXA5 ITGB3BP PGAM1 GLRX5 TPM4 SNRPA HNRNPR ARPC5 ITGB1BP1 PMVK PSMD13 NONO H4C3 ARPP19 SLC25A5 ANP32E MAPRE1 CDK2AP2 ILF2 DCTN3 SLBP IER3IP1 C12orf75 H1-2 SNRPG MCM5 FABP5 IDH2 TACC3 EMC9 DNAJC9 NAA38 RBBP7

Column: 41422_2024_945_MOESM16_ESM.pdf-24-STRA13
Genes (39): COX20 PSMB8 EIF4A3 TSTD1 MZT2B HNRNPA3 CKAP2 CALM3 IFT25 JPT1 ACAA2 NDUFA2 CYCS NDUFA1 SNRPD1 UQCRC1 ANAPC11 TPRKB ENSA FAM111A KIF20B LSM3 PRDX3 HMGN1 UBALD2 RAD21 SMS HLA-DRB1 VRK1 TXN PSMB6 PSMA2 COX17 SQOR COX7B WDR76 PDCD10 ATP5F1C COPS3

Column: 41422_2024_945_MOESM16_ESM.pdf-25-TMEM160
Genes (38): TXNDC17 SRP9 ATP5PF COX5A CD59 BLOC1S1 NUCKS1 SMC3 CKLF PDIA6 PARP1 CIAO2B HSPA5 NDUFB6 ATP5PB DECR1 CBX3 CHMP2A SRSF2 NDUFB1 LIG1 COMMD4 DYNLL1 MPC2 PSMC3 RTF2 MAGOH TMEM50A SET UBE2A CACYBP FAM110A CCT5 RNASEH2C TMPO ERH RBX1 LSM5

Column: 41422_2024_945_MOESM16_ESM.pdf-26-EIF5A
Genes (38): NDUFS6 ANAPC15 PKM ARPC4 TPM3 BSG PSMA4 CAPZA1 PSME2 SEC61G HNRNPC YWHAQ IFI16 RHEB BANF1 LRRFIP1 ITGAE CRIP1 DCXR KPNB1 TRAPPC1 KHDRBS1 HSP90B1 H1-10 PSMA1 SNRPF ATP5F1B YBX1 NASP PNRC2 PCNP IFI27L2 WDR1 ARL6IP1 SDF2L1 HMGA1 ACTR3 VDAC3

Column: 41422_2024_945_MOESM16_ESM.pdf-27-MAD2L2
Genes (39): SFPQ LSM2 COX6A1 ARL6IP6 COTL1 CSNK2B SNRPE OSTF1 GSTO1 OSTC SSNA1 PIN1 HLA-DRA IFI6 LDHA HLA-DMA MDH1 PSMC4 SNRPB HP1BP3 NUDT21 PRDX1 SPCS2 IFNG TMBIM6 ANXA2 PSMB3 GNAS SIVA1 PSMD8 CRELD2 EEF1E1 TALDO1 RAN TAGLN2 RNPS1 SUMO3 PCMT1 PCBP1

Column: 41422_2024_945_MOESM16_ESM.pdf-28-LCP1
Genes (38): CAPN2 HNRNPF ATP5MF NDUFAB1 PPP1CA THOC7 DBI PLP2 PSMB9 GSTP1 ARL6IP4 CCDC167 ELOB CAP1 ATP1B3 HLA-DQB1 PYCARD BUB3 NDUFB7 SRRM1 POMP RBM3 UQCRQ NDUFA6 SCP2 GNAI2 LBR ARPC5L GNG5 CAPZB SUB1 MZT2A NDUFB3 RAC1 VPS29 LGALS1 MT2A PSMD11

Column: 41422_2024_945_MOESM16_ESM.pdf-29-RHOA
Genes (39): APOBEC3G NDUFC2 ARHGDIA SEPTIN7 CCT6A SEC61B DNMT1 S100A10 MIF EIF3I SERBP1 PHPT1 HLA-DPA1 EIF4G2 ATP5MJ ITM2C SELENOH GNG2 TPI1 GAPDH ZNF706 VIM SRSF3 PGK1 XRCC5 FKBP1A NDUFB2 CAPG CNN2 DNAJA1 NAP1L1 RBM8A PTGES3 VDAC1 PARK7 TMEM59 CD99 PSMB7 ANXA6

Column: 41422_2024_945_MOESM16_ESM.pdf-30-POLR2L
Genes (39): PA2G4 TUBA4A PCBP2 CALM2 UBL5 CCL3 PSIP1 CALM1 PPP4C RBMX COPE ATP5PO HMGB1 HNRNPA2B1 PET100 NDUFA13 H3-3A HSPA8 ENO1 CHCHD2 PPIA HEXIM1 PSMA7 EMP3 HINT1 COX7A2 UQCRH COX6C BUD31 CCL4L2 COXFA4 CD74 ATP5IF1 NDUFB4 CLIC1 CCT4 PRDX2 SLC25A3 COX5B

Column: 41422_2024_945_MOESM16_ESM.pdf-31-CFL1
Genes (29): RFX5 CORO1A MYL6 RAC2 ARPC1B HSP90AA1 PKN2 ANKRD28 TTLL7 SRSF11 PREX1 GZMA UBB PPDPF ATXN3 ARPC2 HLA-B PTPN4 EXTL3 ARPC3 KLRD1 ZNF432 GZMB SPPL2B SUMO2 ZNF683 CD52 WIPF1 OAZ1
